Source: Rummagene, which extracts columns of genes from supplementary tables. Genes are given as human symbols even where the study used another organism, and not in the table's order.

Genes (8): TRPC1, TRPC3, TRPC4, TRPC5, TRPC6, TRPM2, TRPV1, TRPV4
Column: fphys-12-645109.nxml--TRP_channels_involved_in_vascular_complications_of_diabetes_and_obesity
Caption: These authors demonstrated that TRPC channel expression levels and function are altered in diabetes (**Table 1**)  TRP channels involved in vascular complications of diabetes and obesityChannelTRPC1TRPC3TRPC4TRPC5TRPC6TRPM2TRPV1TRPV4

Paper: PMC7952965
